Paper: PMC7588428
Source: Rummagene, which extracts columns of genes from supplementary tables. Genes are given as human symbols even where the study used another organism, and not in the table's order.

Column: 41598_2020_Article_75104.nxml--Gene_symbol
Caption: physiological inflammation group at 7 DPP (see full list of DEG in Supplementary Table S**3**)  The 10 most significantly differentially expressed genes at 7 DPP in cows with and without physiological inflammation. Fold change values represent the change in gene expression in cows with physiological inflammation (defined as > 18% PMN) relative to cows without inflammation (defined as < 18% PMN). FC = absolute fold change; Adj p value—adjusted p value. Full gene list is shown in Supplementary fileAQP5FMO3RORCC4BPASPDEFSLPIHECW1CES1SLC25A48LOC407163
Genes (9): SLPI HECW1 RORC CES1 SPDEF C4BPA SLC25A48 AQP5 FMO3

Column: 41598_2020_75104_MOESM3_ESM.docx-1-Gene_symbol
Caption: of all animals used for RNA-seq and qPCR can be found in Supplementary Table **S1**  Supplementary Information 3
Genes (16): IL17A CCL20 IL1A CXCL8 IL10 TGFB2 RPS15 TLR2 S100A8 TLR4 HSP90AB1 GUSB TNF IL1B NLRP3 SDHA
